Paper: PMC10299316
Source: Rummagene, which extracts columns of genes from supplementary tables. Genes are given as human symbols even where the study used another organism, and not in the table's order.

Column: ijms-24-10291.pdf-1-MMP-2
Genes (8): MMP12 MMP2 MMP3 MMP7 MMP8 MMP9 TIMP1 TIMP4
